Paper: PMC11233504
Source: Rummagene, which extracts columns of genes from supplementary tables. Genes are given as human symbols even where the study used another organism, and not in the table's order.

Column: 41467_2024_50007_MOESM4_ESM.xlsx-SD1-Unnamed_4; 41467_2024_50007_MOESM4_ESM.xlsx-SD9-Unnamed_7
Genes (182): PTPN22, CEP128, ELL2, RPL3, CCDC50, PLEKHA1, PTPN2, RAD51B, CD69, FYN, TBX21, CAPZB, HLA-B, LPP, ZMIZ1, FOXK1, CTLA4, PREX1, TMEM86B, ZNF429, RNASET2, ELK3, SLC1A2, IKZF3, EDARADD, TPO, SLC4A10, IL12RB2, CADM1, SESN1, TYRO3, TMEM236, SPATA13, IKBKE, FUT2, JAK1, RCAN3, SMIM33, TRAT1, ADCY9, IRF4, C1QTNF12, NR3C2, AFF1, MARCHF7, RTKN2, XCR1, CD200R1, C12orf76, TOB2, CA12, CCDC88B, TATDN3, HAUS8, GPR25, C1QTNF6, BEND3, ATP5MG, SH2D2A, IRF7, PKN3, SKAP2, INPP5B, RAB20, UBASH3A, INSR, GARIN3, CCBE1, NEK6, ARHGAP9, TM4SF4, MLH1, LAG3, GIGYF1, KLF12, SIVA1, HABP2, TTC7B, PANX1, HORMAD2, CTSS, B3GNT2, HDLBP, IFIH1, PTPN12, PLIN3, DNASE1L3, MAF, IKZF4, NFKB1, PRKCQ, IFITM2, MAPT, SLC25A37, IL21, TNFRSF11B, TCF7, THADA, JUND, PNPT1, CD247, DIO1, ZAP70, XCL2, UBAC2, NR3C1, CAMK4, TLR3, TAGAP, IL2RA, NRG1, RAB2A, TNFRSF14, SESN3, INO80D, GLIS3, RGL3, CD80, SP3, ARID5B, IRF3, IGF2BP2, C6orf15, VAV3, RAPGEF3, ELMO1, MACIR, CCDC102A, BACH2, STAT4, FUBP1, ZDHHC1, CD6, RERE, UNK, TXNDC11, NFATC1, MB21D2, DEMA1, TYK2, SH2B3, IKZF2, FOXP1, BCL2L12, TSHR, HLA-DPB1, IL4R, PDE10A, BORCS5, PDE8B, TNFSF11, LRBA, RBM17, HLA-DQB1, ITPK1, RAB5C, RASGRP1, ZNF592, IRF5, FLT3, ASAP1, KDELR3, SYN2, HIVEP2, ACAP1, MICA, C12orf42, RBMS2, TAGLN, GPR174, ADCY7, NINJ2, DOCK10, ZNF800, TNFRSF1B, PIK3R5, SERTAD2, CBLB, FGGY, BHLHE40, DENND3, AGO2

Column: 41467_2024_50007_MOESM4_ESM.xlsx-SD3-Unnamed_5
Genes (58): CCDC88B, LRRC37A2, STH, NSL1, C1QTNF6, TYRO3, IRF4, TNFSF11, TCF7, MAPT, DNASE1L3, CTSS, GSDMB, TYK2, GPR174, TMEM86B, TNFRSF14, IRF3, IFITM2, PNPT1, C1QTNF12, ARHGAP9, IKZF3, DEMA1, ADCY7, SPPL2C, RGL3, TSHR, ELL2, SH2B3, ZAP70, SH2D2A, KANSL1, SMIM33, KDELR3, SESN1, FUT2, MINDY1, RCAN3, RPS6KA4, IL4R, GARIN3, IRF7, CFAP36, PLEKHA1, ZNF800, PTPN22, ZNF429, HABP2, IFIH1, GLI1, MLH1, NFATC1, PANX1, SYN2, TLR3, RNASET2, LINC02210-CRHR1

Column: 41467_2024_50007_MOESM4_ESM.xlsx-SD5-Unnamed_5
Genes (192): GPR174, NSF, GSDMB, ACO2, TATDN3, CTNNA1, SMDT1, CCDC102A, SKAP2, SNU13, NCMAP, NSL1, MTF1, DENND3, ELMO1, TOB2, PMM1, ETS1, CRHR1, TXNDC11, ARMS2, ARL17B, MAMSTR, IQCN, MEI1, GDF11, PLEKHM1, CBY1, CAMSAP2, TEF, ELL2, PPP1R14B, MACIR, CYLD, SPATA13, NINJ2, ZBTB42, POLR3H, GIN1, ADSS1, KCNH4, BRD7, GATA3, SLC25A37, NFE2L3, BACH2, PPIP5K2, SDF4, SH2D2A, ADGRG5, FAM227A, ARHGAP27, SMIM33, RERE, BEND3, XCR1, SESN1, RTKN2, GLS, GIGYF1, RNASET2, DOCK10, SEC11A, CTSS, TPO, CAMK4, SLC1A2, NKX2-3, LRRC37A, FUT2, MB21D2, RCAN3, IKZF4, PDE8B, NEK6, IFITM3, NBL1, INPP5B, PLEKHA1, BPTF, APOBR, ACAP1, HSPB9, DDX17, NR3C2, MAPT, ADCY7, RASGRP1, CBX3, IRF3, SUOX, TMEM86B, CCDC50, CCDC88B, ZNF624, USP34, DDX59, FOXA2, MLH1, MAPK8IP1, PHRF1, ZNF800, EDARADD, IRF5, PAM, NPEPPS, RAB2A, SYN2, DESI1, FLT3, VAV3, ZAP70, PTPN12, WWTR1, FUBP1, KANSL1, STK25, RAVER2, CDK2, FMNL1, NTN5, TICAM1, CD69, SESN3, ZMIZ1, UBASH3A, CSDC2, KCTD11, DEMA1, CD247, RAB5B, SLC66A1, PRAG1, HOXA2, RAC2, PDE10A, LRRC37A2, SIVA1, HNRNPA2B1, IL27, TNFRSF14, P2RY10, C1orf116, MYC, LRRTM2, CADM1, BAZ2B, PKN3, RAB20, ITM2A, GIT2, TM4SF4, NYAP2, CLNK, AFF1, CA8, ARL17A, ITPK1, FYN, KLF12, PHF5A, PPIF, SUN2, AKT1, LCN2, TOMM22, CBLB, IRF7, IL12RB2, GTPBP1, RRAS, ORMDL3, SERBP1, JOSD1, DNAJC18, CCDC134, MATR3, LLPH, SANBR, CLN3, TBC1D13, IGF2BP2, KDELR3, SIGMAR1, FEM1A, COMMD2, FOXO3, SPPL2C, TNPO3, C1orf122, FOXK1, SP3

Column: 41467_2024_50007_MOESM4_ESM.xlsx-SD6-Unnamed_5
Genes (37): ZNF800, MICOS10, CRHR1, MARCHF7, RERE, MAPT, ACO2, IRF7, SANBR, C1QTNF6, ARL17A, FYN, KANSL1, ADSS1, CSDC2, MEI1, JAK1, FAM227A, PTK2, DENND3, TOB2, DIO1, CBY1, RAB2A, IFITM1, RAB5B, XCR1, PLGRKT, GLTP, NINJ2, IFITM2, ARHGAP27, CD302, SH2D2A, PPP1R14B, DEMA1, PLEKHM1

Column: 41467_2024_50007_MOESM4_ESM.xlsx-SD7-Unnamed_9
Genes (258): AMY1A, PNLIP, CD244, IGLL1, PRSS57, SELPLG, CSF1R, LIN7A, SEMA4A, IDO1, CCL15, MPO, CTSA, FCGR3B, SEMA3C, SDCBP, MDK, SEMA6B, CD5L, PRG3, B2M, CDH1, WFIKKN1, CXCL11, LGALS9, DPEP2, KLK13, NAGK, ADPGK, SRSF6, RNASET2, CDH11, WFDC8, LILRA2, LACRT, CD300A, TNFRSF17, SIGLEC6, IL12B, CTSZ, CCN1, TCN1, KIR2DL3, CRTAM, SIGLEC7, QSOX2, IL6R, FCN2, PAPPA, TNFSF8, UST, PEAR1, ICAM4, EBI3, IFIT3, RBP5, TIMD4, IGFLR1, FUT5, TAC1, LCT, RBBP4, LGALS3, CXCL9, SIGLEC5, IL27RA, CCL22, PNLIPRP2, SELL, H1-2, NOTCH1, SLITRK5, POR, RPL30, ANOS1, EDIL3, BTNL8, FCGR1A, ALCAM, CST7, MX1, H2AZ1, SUOX, KIR2DS2, FGF19, CD72, FAM20B, SIGLEC14, CR2, CLEC2A, WFDC2, IFNGR1, SEMA7A, CD48, GOLM1, CLSTN3, FRZB, ZG16B, REG1A, CD160, KLRB1, A2ML1, QPCT, NCR3, KRT20, STMN4, SLAMF7, SECTM1, MANSC1, EPO, FAM3D, CCL19, CELF2, PRG2, C6orf58, CXCL6, C1QC, APOL3, CTSS, EFNB3, IL22RA2, VCAM1, LAG3, PRSS27, TNFRSF1A, RSPO1, TINAGL1, REG1B, SERPINB13, MLN, CXCL13, LY9, H2BC21, CR1, IL2RB, LY75, FUT3, TNFRSF1B, H1-10, PTPRD, CA10, CXCL10, TMEM106B, LYPD3, KPNA2, LILRA6, OIT3, CDH17, CD7, FJX1, GZMA, AMY2B, TRA2B, NCR1, CXCL12, AMY2A, TREML2, SLAMF6, GBP1, IL15RA, H2BC26, CA6, THBS3, SPRED1, JUND, MAT2B, BMP7, SLITRK6, CST5, PACSIN1, RAB26, CD300C, B3GNT2, CLEC4C, ST3GAL2, GZMM, CD86, UMOD, LYZ, FAM177A1, GUSB, GCG, CXCL16, PCDHA4, GP1BA, PCDH9, SEMA4D, OLFM1, POMGNT2, CST1, FLT3LG, CKMT1A, PTK7, MSR1, FCRL1, ADA2, RNASE3, CAST, HTN3, FCMR, CD163, CCL21, CCL25, CLEC11A, CSF2RA, TNFSF13B, GALNT16, MMP8, PLXNC1, INSR, PRTN3, CRIPTO, CHST11, WARS1, MUC16, KIR2DL4, LILRA5, S100A11, LPO, ICAM2, HMOX1, CD8A, GRID2, SERPING1, LCN2, LILRA4, FCGR3A, SCGN, PIP, FASLG, ALPI, AMIGO2, CST2, CHST12, TG, BTN3A3, TAPBP, GKN2, FAHD1, FAM3B, CCK, DEFA5, STAT1, TMPO, MMP10, LPCAT2, LCN1, H2AC25, TLR3, MICB, HAMP, IL18BP, TLL1, GLCE, CD5, BPIFA2, PRSS1, BPIFB1

Column: 41467_2024_50007_MOESM4_ESM.xlsx-SD8-Unnamed_7
Genes (566): FCRL2, IL22RA1, SPRY2, TNFRSF14, FCN2, CD80, OSCAR, CD22, OGFR, TBCB, BCAM, FASLG, CTSD, IL5RA, CCL19, GOLM2, AOC3, SCARA5, PRG2, PLA2G10, IL6R, ECHS1, ANXA4, GP5, SFTPD, AKT1S1, PLXNA4, IL10, LAG3, NSFL1C, EREG, COMT, GCNT1, IGFBPL1, ITGAM, HEPH, MITD1, CD69, PSIP1, RRM2, CIAPIN1, DBNL, PARP1, RABGAP1L, PKD1, SKAP1, NBN, TMPRSS15, IFNGR2, TNFSF11, PRDX3, CD83, IL32, FCRL3, CD6, USP8, TCL1A, ART3, CFP, DSG2, LAIR2, ICAM1, GFRA3, PECAM1, ACY3, CD300C, IL22, FCGR3B, NTRK3, PLXNB3, IL2RA, CLEC4D, LTB, CA9, DNPH1, TLR3, PLPBP, LILRB4, TIGIT, SEMA7A, ALPI, DDR1, EFNA4, SIGLEC5, GNE, GLB1, KEL, SAMD9L, SUGT1, LYAR, PKN3, FLT3LG, TNFRSF13C, FADD, MUC2, ITGAL, DFFA, PKD2, CPPED1, SIRPB1, PDCD5, BCR, LAIR1, IL18BP, PRG3, VTCN1, CHAC2, VNN2, MZB1, GP6, CCL4, STAMBP, MSR1, MCFD2, ERN1, TG, SLAMF8, HEPACAM2, SLITRK2, FUT8, WARS1, MPIG6B, TCOF1, LGALS8, IL12RB1, VSIR, CTRL, CRADD, AFP, NID1, STIP1, CD101, LMNB1, CC2D1A, CA13, FUS, CTSZ, YTHDF3, HMCN2, CD226, PLA2G1B, GLYR1, KRT19, KLK15, TNFSF8, CD207, BLNK, ITGB7, TFRC, F2R, TIMP3, PNLIPRP2, PTPN1, SH2D1A, RWDD1, CD4, TEF, HPCAL1, RGMA, FCRL1, PCDH9, CPE, NOS3, NECTIN2, PAXX, INPP5D, XCL1, CCL2, CST7, DSG4, CASP10, CDH1, COMP, SERPINB1, GMPR, CRELD2, FKBP5, UBE2L6, SLC39A5, RSPO1, TNFRSF10B, IGBP1, LTA, KITLG, RETN, RIGI, CD38, FAM3D, SDC1, ATOX1, TNFRSF8, LHPP, GUCA2A, SIGLEC7, TRIAP1, IL12B, SEMA3F, DMP1, NAGK, ADGRE1, ZBTB17, SLC27A4, TYRO3, SUSD2, GP2, COL1A1, DSC2, CST1, IPCEF1, PTPRF, KLRD1, SLAMF6, GZMB, IRAK4, PLA2G4A, TNF, LACTB2, STAB2, TMSB10, CTRC, LY9, CASP8, ANGPT1, DRAXIN, PPP1R2, BPIFB1, WFIKKN1, CCL25, SRP14, CD160, PPCDC, EGLN1, PARK7, DNAJB14, CDC37, REG1A, C6orf58, CEACAM1, PTPRH, SUSD1, PRKRA, IFNLR1, FCGR2A, CLEC4A, FKBP4, PILRA, CD5, CRKL, IL1RN, MCAM, SELP, PSME2, TXNDC5, GBP2, HARS1, PRTN3, PILRB, LY96, TARBP2, BMP6, TYMP, CD34, SIRT2, FABP4, LYPD3, PTPRZ1, GRPEL1, CLPS, PAGR1, TIMP1, RALY, TSHB, CD40LG, MMP1, ATG4A, CEACAM20, AARSD1, CDH3, CLEC3B, ERBB4, CXCL1, ADA, LGALS3, TNFRSF1A, SCARF1, FLT3, THPO, GALNT10, DNAJC6, SSC5D, NUDT5, SIAE, APEX1, PEBP1, HDGFL2, SLAMF7, SPINT2, ESM1, ING1, IL15, AMY2B, FOXO1, TACSTD2, NBL1, SNX5, TBCA, STX4, KLK11, NELL2, INSR, KLK1, BST2, APP, PLA2G15, EIF4G1, KIR2DL3, ALPP, PDCD1, NID2, BACH1, SIGLEC10, CCN2, IFIT3, CXCL10, ADGRF5, FCAR, SUMF2, CLEC5A, RILP, GRP, CD2AP, SEPTIN3, GLO1, CR2, REG1B, AGR3, MSRA, GABARAP, CCL18, SEMA4D, TNFSF12, CEACAM8, CRTAM, RNASET2, C1QA, TREML2, EPO, KLRF1, SIGLEC1, TNFRSF4, CXCL9, METAP2, TNFSF14, CCL21, CSF1R, PDGFA, SPON1, IFNL1, ICAM2, CD244, FGFBP1, CPXM1, PRCP, AMY1A, HCLS1, GPA33, PEAR1, MAX, CA6, DBI, WIF1, CHAD, KLF4, FCRL5, NUB1, TBCC, GRN, NT5E, RNASE3, CRH, POLR2F, SOD1, LILRA2, GPKOW, CSF3R, NCK2, CSTB, CCL15, CEACAM5, NPM1, CD5L, NCR1, CPVL, MSTN, DLL1, CHMP1A, HNRNPUL1, PPIB, PRSS27, TK1, TNFRSF13B, CTSS, CDH2, MYDGF, HMOX1, MPI, CCL17, IL18, B2M, ITGA6, ACVRL1, YES1, LBR, ILKAP, CXCL16, VEGFC, FRZB, DKK4, CLEC4C, CDH5, CEP20, PLAU, CDKN2D, TIA1, TCN1, MMP10, TRIM21, HGF, S100A14, NOTCH1, THOP1, LCN2, ADAM8, EIF4B, DPY30, DPEP1, EPCAM, TFF2, STAT5B, RNASE6, ITGB1BP2, CNPY4, FXYD5, PGLYRP1, CCL3, IRAG2, BTN3A2, CD300E, BAX, LGMN, PPME1, PGF, OGN, S100A16, TDRKH, ICAM3, ITGA5, LRRC37A2, IL15RA, MMP12, TACC3, HS6ST1, SCGB1A1, CNTN3, CD40, S100A4, SLC51B, KLK6, EPHA2, TNFRSF17, PRAP1, FCER2, CD48, ADAM22, QPCT, ADA2, LPO, CD8A, UBAC1, TIGAR, FGF2, CASP3, KLK13, SCGN, CDH17, MPO, ADGRE2, PSMG3, TXLNA, NUCB2, ADAM15, PNLIP, FABP5, DRG2, TNFRSF9, LAT, LILRA5, MEP1A, MESD, DDC, CD28, STX8, THBS4, GSN, ITGB6, OSM, VCAM1, GLOD4, MAP4K5, IL16, DNAJB1, CLEC6A, DPEP2, PSME1, SNAP29, FXN, CLEC1B, MLN, PCDH17, HMOX2, GALNT3, CLEC7A, CD86, CD79B, CXCL11, SELL, NCAM1, BNIP3L, SIT1, PDLIM7, ELOA, RBFOX3, CD27, TNFSF13, SCLY, CSF2RA, GGH, NUDC, CLC, IGF1R, NTRK2, MIF, SIGLEC6, LAMP3, CR1, CDCP1, EIF4EBP1, RPL14, CD84, CD1C, CD163, CXADR, MECR, JCHAIN, AGRP, TNFRSF11A, SUSD5, SLAMF1, F3, CGREF1, ENO2, CCL22, TNFRSF6B, MANF, RBP2, MAD1L1
